Gene lists read by software from the paper's tables and supplementary files (Rummagene). Names were converted to human gene symbols, whatever the organism studied; row order is not kept.

Genes (1105): AAK1, AARS1, AARS2, ABCD1, ABCG2, ABHD10, ABHD12, ABR, ABRACL, ABRAXAS2, ACAA2, ACACA, ACADSB, ACADVL, ACAT2, ACLY, ACO1, ACO2, ACOT7, ACSL3, ACSL4, ACTBL2, ACTG1, ACTL6A, ACTR2, ACTR3, ADAM10, ADAM9, ADAR, ADGRG6, ADH5, ADNP, ADPRS, ADSL, ADSS2, AFAP1L2, AFG3L2, AGRN, AHNAK, AHNAK2, AHSA1, AIDA, AIFM2, AIP, AKAP1, AKAP12, AKR7A2, AKT2, ALCAM, ALDH1B1, ALDH4A1, ALDH7A1, ALDOA, ALDOC, ALG3, ANAPC7, ANLN, ANP32A, ANP32B, ANPEP, ANXA11, ANXA6, ANXA7, AP3B1, AP3D1, AP3M1, APLP2, APOE, APOOL, APRT, ARCN1, ARF1, ARF5, ARFGAP3, ARFGEF2, ARHGAP1, ARHGEF1, ARHGEF12, ARHGEF2, ARHGEF6, ARHGEF7, ARID1A, ARL1, ARL2, ARMC10, ARPC1A, ARPC1B, ARPC2, ARPC4, ASNS, ASPH, ATAD1, ATG16L1, ATIC, ATM, ATP11C, ATP1A1, ATP1B3, ATP2A2, ATP2B1, ATP5MG, ATP5PB, ATP5PF, ATP5PO, ATP6AP1, ATP6AP2, ATP6V0A1, ATP6V1A, ATP6V1B2, ATP6V1C1, ATP6V1G1, ATXN10, B4GAT1, BAG3, BAG6, BAIAP2, BAIAP2L1, BAZ1B, BCCIP, BKGD, BLMH, BTF3L4, BZW2, C11orf68, CACNA2D1, CAMK2D, CANX, CAPG, CAPN1, CAPNS1, CAPRIN1, CAPZA2, CARHSP1, CARS1, CASP8, CAST, CAT, CAVIN1, CCDC59, CCDC6, CCDC86, CCN1, CCNK, CCT3, CCT5, CD109, CD2AP, CD44, CD59, CD81, CD9, CDC42, CDC5L, CDK1, CDKN2AIP, CEBPZ, CELF1, CFL2, CHD1L, CHD4, CHERP, CHMP1A, CISD2, CKB, CLIC1, CLIC4, CLPB, CLPX, CLTA, CLU, CNDP2, CNNM4, CNOT12, CNPY3, CNPY4, COIL, COL18A1, COLGALT1, COMMD2, COMMD3, COMT, COPA, COPB1, COPB2, COPE, COPG1, COPG2, COPS4, COPZ1, COTL1, COX17, COX6A1, COX7A2, CPD, CPNE2, CPNE3, CPOX, CPSF1, CPSF3, CPSF6, CRABP2, CRIP1, CRIP2, CRKL, CRTAP, CRYZ, CS, CSDE1, CSK, CSTF1, CSTF3, CTNNA1, CTNNB1, CTNND1, CTPS1, CTSD, CTTN, CWC22, CYB5B, CYB5R3, CYCS, CYP51A1, CZIB, DAG1, DARS2, DBI, DCTD, DCUN1D5, DDAH1, DDAH2, DDOST, DDX17, DDX23, DDX42, DDX43, DDX47, DDX5, DDX56, DDX6, DECR1, DECR2, DHCR24, DHRS7, DHX16, DHX32, DIS3, DLST, DNAJA1, DNAJB1, DNAJB12, DNAJC13, DNAJC3, DNMT1, DNPEP, DPP3, DPY19L1, DPYSL2, DR1, DRG1, DSTN, DUT, DYNC1H1, DYNC1LI2, DYNLL1, ECE1, ECH1, ECI1, ECI2, EDF1, EDIL3, EEF1D, EEF2, EEPD1, EGFR, EHD1, EHD2, EHD4, EI24, EIF1, EIF2AK2, EIF2B3, EIF2B5, EIF2S1, EIF3D, EIF3I, EIF4A1, EIF4H, ELOB, ELOC, EMG1, ENO1, EP400, EPB41L2, EPB41L5, EPHA2, EPHB4, EPHX1, EPRS1, EPS8L2, ERAP1, ERAP2, ERGIC1, ERMP1, ERP29, ESD, EVA1B, EVPL, EXOC2, EXOC3, EXOSC1, EXOSC2, EZR, FADS1, FADS2, FAHD1, FAM114A1, FAM120A, FAM241B, FAM3C, FAR1, FARSB, FASN, FAT1, FBL, FBXO2, FBXO22, FDFT1, FECH, FHL2, FKBP10, FKBP2, FKBP8, FKBP9, FLNC, FLOT1, FLOT2, FNDC3A, FNDC3B, FSCN1, FTL, FUBP3, FXR1, FYTTD1, G3BP1, G3BP2, G6PD, GADD45GIP1, GALE, GALK2, GALNS, GALNT2, GAPDH, GATAD2B, GATD1, GBE1, GCLM, GCSH, GDF15, GDI1, GDI2, GEMIN5, GET3, GFM1, GFPT1, GHITM, GIGYF2, GLG1, GLS, GMFB, GMPS, GNAI2, GNAS, GNB2, GNG5, GNL1, GOLGB1, GOLIM4, GOT1, GPD2, GPI, GPKOW, GRIPAP1, GSS, GSTP1, GTF2F1, GTF2I, GTF3C1, GTF3C3, GTF3C4, H1-0, H1-10, H1-2, H1-5, H6PD, HADHB, HAPLN3, HARS2, HAT1, HCFC1, HDAC1, HDAC2, HDGF, HDLBP, HEBP2, HERC4, HEXA, HEXB, HEXIM1, HFE, HINT2, HK1, HLA-A, HLTF, HMGCL, HMGCS1, HMOX1, HNRNPA0, HNRNPA3, HNRNPAB, HNRNPF, HNRNPH1, HNRNPK, HNRNPLL, HP1BP3, HSD17B10, HSD17B11, HSD17B4, HSD17B7, HSP90B1, HSPA13, HSPA5, HSPA9, HSPB1, HSPBP1, HSPG2, HSPH1, HTATIP2, HYOU1, IARS1, ICAM1, IDH1, IDI1, IFI35, IFIT5, IGF2BP1, IGF2BP2, IGF2R, IKBIP, IL13RA1, IL18, ILF2, INF2, INTS2, INTS3, IPO7, IRF2BP2, IRF2BPL, ISOC2, ISYNA1, ITGAV, ITGB4, ITGB5, ITPA, ITPR2, ITPR3, IVD, JAK1, JPT1, JUP, KDELR1, KDM1A, KDM3B, KHSRP, KIDINS220, KIF23, KIF4A, KLC2, KMT2A, KPNA2, KPNB1, KRI1, KRR1, L1CAM, L2HGDH, LAMA5, LAMB1, LAMC1, LAMP2, LAMTOR1, LAMTOR3, LAMTOR5, LANCL1, LCLAT1, LDHA, LDLR, LEO1, LGALS1, LGALS3BP, LGALS8, LIMA1, LIMS1, LIN7C, LLGL2, LLPH, LMAN2, LMNA, LNPEP, LONP1, LPP, LRWD1, LSM4, LSM6, LTA4H, LUC7L3, LUZP1, LYAR, M6PR, MAGT1, MAP1B, MAPK1, MARCHF5, MATR3, MBOAT7, MBP, MCCC2, MCM2, MCM3, MCM4, MCM5, MCM6, MCM7, MED4, METTL1, MFF, MFGE8, MGMT, MIA2, MICB, MIF, MINPP1, MIPEP, MKI67, MLEC, MMAB, MORF4L1, MPG, MPP1, MRPL15, MRPL19, MRPL2, MRPL20, MRPL21, MRPL3, MRPL30, MRPL37, MRPL38, MRPL4, MRPL44, MRPL50, MRPL51, MRPL9, MRPS12, MRPS16, MRPS17, MRPS22, MRPS23, MRPS27, MRPS28, MRPS30, MRPS7, MRPS9, MRRF, MSH2, MSH6, MT-CO2, MTA2, MTG1, MTHFD2, MTOR, MTPN, MTX3, MYL6, MYO1C, MYO5A, MYO6, NAA10, NAA15, NAA50, NACA, NAP1L1, NARS1, NASP, NAXE, NCOA5, NCSTN, NDRG3, NDUFA11, NDUFA2, NDUFA9, NDUFAF2, NDUFB4, NDUFB9, NDUFS1, NDUFS2, NDUFS5, NDUFS6, NDUFS7, NDUFS8, NDUFV1, NDUFV2, NDUFV3, NEDD8, NELFA, NFIX, NFKB2, NFU1, NHERF1, NIBAN2, NID1, NIT1, NIT2, NLN, NME2, NME3, NOC4L, NOL6, NOL9, NOP10, NOP14, NOP2, NPC2, NPEPPS, NPLOC4, NRAS, NRP1, NSF, NSUN2, NSUN5, NT5DC1, NT5E, NUBP1, NUCB1, NUCB2, NUDCD1, NUDT5, NUMA1, NUP153, NUP210, NUP50, NUP62, NUP88, NXF1, NXN, OCIAD1, OCIAD2, OGT, OSBP, OSBPL8, OSGEP, OSTM1, OXCT1, OXSR1, PABPN1, PADI2, PAF1, PAFAH1B2, PAFAH1B3, PAICS, PAIP1, PAK2, PAK4, PALM2AKAP2, PARK7, PARN, PARP4, PBDC1, PBXIP1, PCBP1, PCBP2, PCCA, PCK2, PCNA, PCNP, PCYOX1, PCYOX1L, PCYT1A, PDCD4, PDE5A, PDIA4, PDLIM1, PDLIM5, PDS5A, PDXDC1, PEG10, PEPD, PEX11B, PEX14, PFKL, PFKP, PGK1, PGP, PGRMC1, PHAX, PHF6, PHGDH, PIN1, PKM, PKN2, PLBD1, PLCB3, PLEKHG2, PLOD1, PLRG1, PLXNB2, PMVK, PNKP, PNN, PNO1, PNPLA6, PODXL, POGZ, POLD1, POLDIP3, POLR2A, POLR2B, POLR2C, POLR2I, PON2, PPA1, PPL, PPP1CA, PPP1R10, PPP1R7, PPP1R9B, PPP2R1A, PPP6R1, PQBP1, PRCP, PRDX2, PRDX3, PRDX5, PRDX6, PRKACB, PRKAG1, PRKAR1A, PRKAR2A, PRKCSH, PRMT1, PRMT5, PRP4K, PRPF6, PRRC1, PRSS23, PRXL2A, PSAT1, PSMA2, PSMA3, PSMA4, PSMA7, PSMB2, PSMB4, PSMB8, PSMC1, PSMC4, PSMD14, PSMD2, PSME3, PSMF1, PTBP3, PTCD3, PTGIS, PTK7, PTPN11, PTPN23, PUF60, PUM3, PURA, PVR, PWP1, PYCARD, PYCR1, QRICH1, QRSL1, RAB11B, RAB2A, RAB31, RAB32, RAB5B, RAB5C, RAB7A, RAD21, RALA, RAN, RARS2, RBBP4, RBBP7, RBM14, RBM25, RBM28, RBM3, RBM4, RBM7, RCC1, RCC2, RCN1, RCN2, RDH13, RDX, RELA, RETSAT, RFC2, RFC4, RHBDD2, RHOB, RHOG, RHOT2, RIGI, RING1, RMDN3, RNF20, RNF213, RNF40, RNMT, RNPEP, RPAP3, RPL11, RPL13A, RPL14, RPL17, RPL18, RPL19, RPL21, RPL23, RPL27A, RPL30, RPL34, RPL35, RPL36A, RPL37A, RPL8, RPLP2, RPN2, RPRD2, RPS15, RPS15A, RPS16, RPS17, RPS19, RPS21, RPS28, RPS5, RPSA, RRAS, RRAS2, RRM1, RRP12, RRP15, RRP8, RSL1D1, RSU1, RTN3, RTN4, RTRAF, SAE1, SAMD4B, SAR1A, SAR1B, SARNP, SCAMP4, SCCPDH, SCD, SCO1, SCRIB, SCYL1, SDCBP, SDHA, SDHB, SDHC, SEC11A, SEC23A, SEC24C, SEC31A, SEC62, SEH1L, SEL1L, SELENOI, SEMA3C, SEMA4B, SEPTIN10, SEPTIN2, SEPTIN9, SERINC1, SERPINB1, SERPINB6, SERPINE1, SF3B2, SF3B3, SFN, SFPQ, SFXN4, SH3BGRL, SHC1, SHMT2, SIL1, SKP1, SLC12A2, SLC12A7, SLC16A1, SLC25A13, SLC25A22, SLC25A3, SLC26A2, SLC2A1, SLC30A1, SLC38A2, SLC39A11, SLC3A2, SLC4A2, SLC7A1, SLIRP, SLTM, SMARCA1, SMARCB1, SMARCC1, SMARCC2, SMARCD2, SMARCE1, SMC1A, SMC3, SMPD4, SMU1, SND1, SNRPA1, SNRPE, SNU13, SNX12, SNX3, SNX4, SNX6, SOD1, SORD, SPAG9, SPATS2, SPATS2L, SPCS2, SPINT2, SPRYD7, SPTLC1, SQLE, SQOR, SQSTM1, SRM, SRP14, SRSF11, SSBP1, SSR1, SSR4, STAG2, STAMBP, STAT1, STAT3, STAU1, STEAP3, STOM, STRN, STT3B, STX3, STX4, STX8, STXBP3, SUCLA2, SUMO2, SUN2, SUPT5H, SUPT6H, SVIL, SYMPK, SYPL1, SYTL2, TAMM41, TAP2, TARS1, TASOR, TBC1D24, TBCD, TBCE, TBL1XR1, TBL2, TCOF1, TCP1, TES, TFAM, TFB1M, TFCP2, TFG, TFRC, TGFB2, TGM2, THRAP3, TIMM10B, TIMM50, TIMM8B, TJP1, TKFC, TLN1, TM9SF4, TMED9, TMEM41B, TMLHE, TMPO, TNFAIP2, TNPO1, TNPO3, TNS3, TOLLIP, TOMM22, TOMM34, TOP1, TOR1AIP2, TP53BP1, TP53I11, TPBG, TPD52, TPD52L2, TPM1, TPP1, TPP2, TPX2, TRAP1, TRIM25, TRIM28, TRIM47, TRIO, TRIP11, TRIP12, TRMT1, TRMT1L, TRRAP, TSFM, TST, TTYH3, TUBA1B, TUBB, TUBB3, TUBB4B, TWF1, TWF2, TXNDC12, TXNDC17, TXNRD1, U2AF2, UACA, UAP1, UBA2, UBA6, UBAP2, UBE2M, UBE2N, UBE2V1, UBE4B, UCHL5, UFD1, UFM1, UNC45A, UPP1, UQCRB, UQCRQ, USE1, USP10, USP14, UTP11, UTRN, UXS1, VAMP8, VAPB, VCL, VCP, VIRMA, VKORC1L1, VPS18, VPS25, VPS26A, VPS35, VPS39, VPS4B, VTA1, VWA1, WASHC5, WDR1, WDR11, WDR4, WDR44, XPO1, YBX3, YIF1A, YME1L1, YWHAE, YWHAQ, ZC3H14, ZC3HAV1, ZFR, ZFYVE16, ZNF217, ZNF281, ZRANB2
Column: 12935_2023_3138_MOESM4_ESM.xlsx-DEP_All_Groups_1142-DEP_All_Groups_1142
Caption: the presence or absence of OA. Mass spectrometry (MS) analysis identified a total of 3**4**  Additional file 4: Table S3. MS/proteome data – differentially expressed proteins

Genes (959): AARS1, ABCC1, ABCC3, ABCD1, ABCD3, ABCG2, ABHD11, ABHD12, ABHD14B, ABR, ABRACL, ABRAXAS2, ACACA, ACAD9, ACADM, ACADS, ACADSB, ACADVL, ACAT2, ACLY, ACO1, ACO2, ACOT13, ACOX1, ACOX3, ACSL4, ACTBL2, ACTG1, ACTL6A, ADAM10, ADAM9, ADAR, ADD1, ADGRG6, ADNP, ADRM1, AFAP1L2, AFDN, AFG3L2, AGRN, AHSA1, AIDA, AIFM2, AIP, AK3, AKAP12, AKR7A2, AKT2, ALCAM, ALDH1B1, ALDH3A2, ALDH4A1, ALDH7A1, ALG1, ALG3, ANAPC7, ANLN, ANP32B, ANPEP, ANXA11, ANXA6, ANXA7, AP2A2, AP2B1, AP3D1, AP3M1, APOE, APP, APRT, AQR, ARCN1, ARF5, ARFGAP3, ARHGEF2, ARHGEF6, ARID1A, ARL1, ARPC1B, ARSA, ASNS, ASPH, ATL2, ATM, ATP11C, ATP1A1, ATP1B1, ATP1B3, ATP2B1, ATP2B4, ATP5MF, ATP5MG, ATP5PF, ATP6AP1, ATP6V0A1, ATP6V0D1, ATP6V1A, ATP6V1B2, ATP6V1C1, ATP6V1E1, ATP6V1G1, ATP6V1H, B4GAT1, BAG3, BAG6, BAIAP2, BAIAP2L1, BCAT2, BCKDHB, BKGD, BLMH, BROX, BTF3L4, BZW2, C11orf68, CALR, CAPRIN1, CAPZA2, CARHSP1, CAT, CAVIN1, CCDC86, CCN1, CCNK, CCT5, CD109, CD2AP, CD44, CD81, CD9, CDC42, CDC5L, CDCP1, CDK1, CEBPZ, CELF1, CERS2, CERS6, CFL1, CHAMP1, CHD1L, CHD4, CHDH, CISD2, CKB, CLIC1, CLIC4, CLPX, CLU, CNOT12, CNPY3, CNPY4, COIL, COL18A1, COL5A2, COMMD3, COMMD9, COMT, COPA, COPB1, COPB2, COPE, COPG1, COPG2, COPS2, COPZ1, COTL1, COX15, COX7A2, COXFA4L3, CPD, CPNE3, CPOX, CPSF1, CPSF3, CPSF6, CPSF7, CPT1A, CRABP2, CRIP2, CRTAP, CRYZ, CSDE1, CSK, CSRP1, CSTB, CSTF1, CSTF3, CTBP1, CTNNA1, CTNND1, CTPS1, CTR9, CTSA, CTSB, CTSD, CUL4B, CYB5B, CYB5R3, CYC1, CYCS, CYP51A1, DAP3, DBI, DBR1, DCUN1D5, DDAH1, DDAH2, DDX17, DDX27, DDX42, DDX46, DDX5, DDX6, DHCR24, DHX16, DHX30, DHX32, DKC1, DLST, DNAJA1, DNAJB1, DNAJB12, DNAJC13, DNAJC7, DNMT1, DPM1, DPY19L1, DPYSL2, DR1, DTYMK, DUT, DYNLL1, ECE1, ECH1, ECHS1, EEF1B2, EEF1D, EEPD1, EHD1, EHD2, EI24, EIF1, EIF2AK2, EIF3I, EIF4A2, ELAVL1, ELOB, ELOC, EMC1, EMC2, ENO1, EPB41L2, EPB41L5, EPHA2, EPHB4, EPHX1, EPS8L2, ERGIC1, ERMP1, ERP29, ESD, ETFA, EVA1B, EVPL, EXOC2, EXOC3, EXOC6, EXOSC1, EXOSC2, EXOSC7, F11R, FADD, FADS1, FADS2, FAM120A, FAM241B, FAM3C, FASN, FAT1, FBL, FDFT1, FDPS, FECH, FERMT2, FHL2, FKBP10, FKBP8, FKBP9, FLAD1, FLNC, FLOT1, FLOT2, FNDC3B, FTL, FUBP3, FYTTD1, G3BP1, G3BP2, GADD45GIP1, GALE, GALNS, GAPDH, GATAD2B, GATD1, GCSH, GDF15, GGCT, GGH, GLG1, GLO1, GLS, GLYR1, GMFB, GMPPB, GNAI2, GNAS, GNB2, GNG12, GOLGB1, GOLIM4, GOT1, GPATCH1, GPD2, GPI, GPKOW, GRIPAP1, GSS, GSTP1, GTF2I, GTF3C1, GTF3C3, GTF3C4, GTPBP10, GYG1, H1-0, H1-10, H1-2, H1-5, H6PD, HACD3, HADHA, HADHB, HAPLN3, HARS2, HAT1, HCFC1, HDAC1, HDAC2, HDLBP, HERC4, HEXA, HEXB, HEXIM1, HFE, HIBADH, HINT1, HINT2, HK1, HLA-A, HLTF, HMGA1, HMGB2, HMGCS1, HMGN2, HMOX1, HNRNPA0, HNRNPAB, HNRNPF, HNRNPH1, HNRNPK, HNRNPLL, HNRNPUL1, HSD17B10, HSD17B11, HSD17B12, HSD17B4, HSD17B7, HSP90B1, HSPA5, HSPA9, HSPG2, HTATIP2, IDI1, IGBP1, IGF2BP3, IL13RA1, IL18, IL6ST, IMMT, INTS3, IPO7, IRF2BPL, ISY1, ITGA6, ITGAV, ITGB4, ITGB5, ITPA, ITPR2, JAK1, JUP, KDM1A, KHSRP, KIDINS220, KIF23, KLC2, KMT2A, KPNA2, KPNB1, KTN1, L1CAM, LAMA5, LAMB1, LAMC1, LAMP1, LAMP2, LAMTOR1, LAMTOR3, LAMTOR5, LANCL1, LANCL2, LCLAT1, LDHA, LDHB, LDLR, LGALS1, LGALS3BP, LGALS8, LIMA1, LIMS1, LIPA, LLGL2, LMAN2, LMAN2L, LMNB1, LPP, LRWD1, LSM14A, LSM6, LUC7L3, LYAR, MANF, MAPK1, MARCHF5, MAT2A, MATR3, MBOAT7, MCCC2, MCM2, MCM3, MCM4, MCM5, MCM6, MCM7, MDH1, MED10, MED4, MFF, MFGE8, MGMT, MIA2, MIF, MINPP1, MKI67, MMAB, MORF4L1, MOSPD1, MPG, MPP1, MRE11, MRPL11, MRPL13, MRPL15, MRPL19, MRPL20, MRPL21, MRPL3, MRPL37, MRPL4, MRPL44, MRPL45, MRPL50, MRPL53, MRPL9, MRPS12, MRPS16, MRPS22, MRPS23, MRPS26, MRPS27, MRPS28, MRPS30, MRPS33, MRPS7, MRPS9, MSH2, MTA2, MTG1, MTHFD2, MTPN, MTX3, MYO1C, MYO5A, NAA50, NACA, NAGK, NAPG, NAXE, NCOA5, NDRG3, NDUFA10, NDUFA12, NDUFA2, NDUFA5, NDUFA8, NDUFA9, NDUFB10, NDUFB4, NDUFB9, NDUFC2, NDUFS1, NDUFS2, NDUFS5, NDUFS6, NDUFS7, NDUFS8, NDUFV1, NDUFV2, NEDD8, NFU1, NHERF1, NIBAN2, NID1, NIP7, NIPSNAP2, NIT2, NLN, NME2, NME3, NNT, NOA1, NOC4L, NOL6, NOL9, NOLC1, NOP10, NPC2, NPLOC4, NPM3, NRAS, NRP1, NSDHL, NSUN2, NSUN5, NT5E, NUBP1, NUCB1, NUCB2, NUDC, NUDCD1, NUDT21, NUDT5, NUMA1, NUP153, NUP210, NUP35, NUP50, NUP88, NUP98, NXF1, NXN, OAT, OCIAD1, OCIAD2, OGDH, OGFR, OGT, OPA1, OSBP, OSBPL8, OSGEP, OXCT1, OXSR1, P3H1, P3H2, PABPN1, PADI2, PAF1, PAICS, PAIP1, PAK4, PARN, PARP4, PBXIP1, PCBP2, PCNA, PCYOX1, PCYOX1L, PCYT1A, PCYT2, PDCD4, PDE12, PDE5A, PDIA4, PDLIM1, PDS5A, PDXDC1, PEG10, PEPD, PEX11B, PEX14, PFDN5, PGAM5, PGP, PHGDH, PIN1, PKM, PKN1, PKN2, PLBD1, PLCB3, PLEKHG2, PLOD1, PLP2, PLXNB2, PMPCA, PMVK, PNKP, PNO1, PNPLA6, POGZ, POLD1, POLDIP3, POLR1C, POLR1E, POLR2B, POLR2C, PON2, POP1, PPCS, PPFIBP1, PPIA, PPIF, PPP1CA, PPP1R10, PPP1R14A, PPP1R14B, PPP1R7, PPP2R1A, PRCP, PRDX3, PRDX4, PRDX5, PRDX6, PRKACB, PRKAR1A, PRKAR2A, PRKCSH, PRMT1, PROCR, PRP4K, PRPF40A, PRPF6, PRSS23, PRXL2A, PSAP, PSMB7, PSMB9, PSMC4, PSMD14, PSMD2, PSME3, PSMF1, PTBP3, PTCD3, PTGES3, PTGIS, PTK7, PTPN23, PUF60, PUM3, PURA, PVR, PYCARD, QRSL1, QSOX2, RAB2A, RAB31, RAB32, RAB3D, RAB7A, RAD21, RALA, RAN, RARS2, RBBP4, RBBP7, RBM14, RBM27, RBM28, RBM3, RBM34, RBM4, RBM8A, RCC1L, RCN2, RDX, RETSAT, RFC3, RFC4, RHBDD2, RHOG, RHOT2, RIGI, RING1, RINT1, RMDN3, RNASEH2C, RNF20, RNF213, RNF40, ROCK1, RPL11, RPL13, RPL13A, RPL14, RPL15, RPL19, RPL30, RPL36A, RPL37A, RPL5, RPLP2, RPN2, RPRD2, RPS15A, RPS16, RPS19, RPS21, RPS9, RPSA, RRAS, RRM1, RRP12, RRP15, RRS1, RSL1D1, RSU1, RTN3, RTN4, S100A13, SAMD4B, SAR1A, SCAMP4, SCCPDH, SCD, SCP2, SCRIB, SCYL1, SDCBP, SDHA, SDHB, SEC11A, SEC13, SEC23A, SEC23B, SEC24A, SEC24C, SEC31A, SEH1L, SEMA3A, SEMA3C, SEMA4B, SEPTIN2, SERPINE1, SF3B1, SF3B2, SFXN4, SH3BGRL, SH3BP4, SIL1, SKIC3, SKP1, SLC12A2, SLC12A7, SLC25A12, SLC25A13, SLC25A20, SLC25A3, SLC25A5, SLC26A2, SLC29A1, SLC2A1, SLC30A7, SLC38A2, SLC3A2, SLC4A2, SLC7A1, SMARCA1, SMARCB1, SMARCC1, SMARCC2, SMARCD2, SMARCE1, SMC1A, SMC3, SMCHD1, SMU1, SND1, SNRPA, SNRPA1, SNRPD1, SNTB2, SNX4, SNX6, SOD1, SORD, SPATS2, SPINT2, SPTLC1, SQLE, SQOR, SQSTM1, SRP54, SRPRB, SRSF11, SSR1, SSR4, STAG2, STAM, STAMBP, STAT1, STAT3, STAU1, STOM, STRN, STT3B, STX4, STX7, STXBP3, SUN2, SUPT5H, SUPT6H, SVIL, SYMPK, SYNCRIP, TACO1, TAGLN2, TARS2, TASOR, TBCE, TBL1XR1, TCOF1, TCP1, TECR, TES, TFB1M, TFB2M, TFRC, TGM2, THUMPD1, TIMM50, TIMM8B, TJP1, TJP2, TM9SF2, TM9SF4, TMED4, TMLHE, TMPO, TNFAIP2, TNPO1, TNPO3, TNS3, TOLLIP, TOP1, TOR1AIP1, TOR1AIP2, TOR1B, TP53BP1, TPBG, TPP1, TPP2, TPX2, TRAF2, TRAM1, TRIM25, TRIM28, TRIM4, TRIO, TRIP11, TRIP12, TRMT11, TRRAP, TSLIG3A, TSLIG3B, TSNAX, TST, TTYH3, TUBB3, TUBB4B, TXNDC12, TXNL1, TXNRD1, U2SURP, UACA, UAP1, UBAP2, UBE2V1, UBE4B, UBTF, UNC45A, UPF1, UPF3B, UPP1, UQCRB, UQCRC1, UQCRC2, UQCRQ, UROD, USE1, USP10, USP14, USP28, UTP11, UTRN, UXS1, VAMP7, VCL, VCP, VIRMA, VKORC1L1, VPS18, VPS25, VPS26A, VPS26C, VPS35, VPS39, VPS4B, VWA1, WASHC4, WASHC5, WDR1, WDR11, WDR44, WFS1, XPNPEP3, XRN2, YME1L1, YTHDC1, YWHAE, YWHAG, ZC3HAV1, ZFR, ZFYVE16, ZNF281, ZNF326, ZNF638, ZRANB2
Column: 12935_2023_3138_MOESM4_ESM.xlsx-DEP_CTRLvsAVA_alL_990-DEP_CTRLvsAVA_alL_990
Caption: the presence or absence of OA. Mass spectrometry (MS) analysis identified a total of 3**4**  Additional file 4: Table S3. MS/proteome data – differentially expressed proteins

Genes (279): ABHD11, ABRACL, ACAT2, ACOX3, ACSL4, ADNP, ADRM1, AGRN, AK3, AKAP12, ANAPC7, ARCN1, ARF5, ARFGAP3, ARID1A, ATM, ATP6AP1, ATP6V1E1, ATP6V1H, B4GAT1, BAIAP2, C11orf68, CAPRIN1, CCN1, CCNK, CD109, CD81, CERS6, CHAMP1, CHD4, CHDH, CKB, CLIC4, CLPX, CLU, COIL, COL5A2, COMMD9, COX15, CPD, CSDE1, CTBP1, CTSA, CYP51A1, DBR1, DCUN1D5, DDX5, DHCR24, DHX16, DHX32, DNAJA1, DNAJB1, DNMT1, DTYMK, ECE1, EEPD1, EHD2, EI24, EIF1, EMC2, EPB41L5, EPHB4, EVA1B, EXOC3, EXOSC1, EXOSC2, FADD, FADS1, FADS2, FAM241B, FAM3C, FAT1, FDFT1, FERMT2, FKBP8, FKBP9, FLNC, FLOT1, FLOT2, FTL, GALNS, GATAD2B, GCSH, GDF15, GGCT, GOLIM4, GRIPAP1, GSS, GTF2I, GTF3C1, H1-0, H1-10, H1-2, H1-5, HAPLN3, HAT1, HDAC2, HEXIM1, HLTF, HMGB2, HMGCS1, HMGN2, HMOX1, HSD17B7, HSPA5, HSPG2, HTATIP2, IDI1, IGBP1, IL13RA1, IL18, IL6ST, INTS3, IRF2BPL, ITGB5, JAK1, JUP, KDM1A, KIF23, KLC2, LAMA5, LAMB1, LAMC1, LAMP1, LAMP2, LAMTOR1, LAMTOR5, LANCL2, LCLAT1, LGALS3BP, LGALS8, LLGL2, LMAN2, LSM14A, LSM6, MBOAT7, MED10, MED4, MFGE8, MGMT, MINPP1, MKI67, MORF4L1, MPG, MPP1, MRPL13, MRPL19, MRPL20, MRPL37, MRPL4, MRPL45, MRPL50, MRPS26, MTA2, MTG1, MTX3, MYO5A, NCOA5, NDRG3, NDUFB9, NDUFC2, NDUFS5, NFU1, NID1, NOA1, NOC4L, NOLC1, NOP10, NPC2, NRP1, NT5E, NUCB1, NUDCD1, OCIAD2, OSGEP, PADI2, PAIP1, PARN, PDCD4, PDXDC1, PEG10, PKN1, PKN2, PLCB3, PLP2, PNKP, POLD1, POLR1E, POLR2B, POLR2C, PPIF, PPP1R10, PRSS23, PRXL2A, PSMB9, PSMF1, PTGIS, PTK7, PTPN23, PVR, PYCARD, QSOX2, RAB3D, RALA, RBBP4, RBM3, RETSAT, RHBDD2, RIGI, RING1, RMDN3, RNF20, RNF40, RPL13, RPL19, RPL36A, RPL37A, RRM1, RRP15, RSU1, RTN3, SCAMP4, SCD, SCRIB, SDCBP, SEC11A, SEC13, SEH1L, SEMA3A, SEMA3C, SEMA4B, SERPINE1, SFXN4, SH3BGRL, SH3BP4, SKP1, SLC12A2, SLC12A7, SLC25A20, SLC2A1, SLC30A7, SLC38A2, SLC7A1, SMARCA1, SMARCC1, SNRPA, SNX4, SORD, SPINT2, SQLE, STAM, STAMBP, STAU1, SUN2, SUPT6H, TBL1XR1, TES, THUMPD1, TJP1, TM9SF2, TNS3, TOLLIP, TPBG, TPX2, TRAM1, TRMT11, TTYH3, UACA, UAP1, UBAP2, UBE4B, USP10, UTP11, UXS1, VKORC1L1, VWA1, YME1L1, ZNF281, ZRANB2
Column: 12935_2023_3138_MOESM4_ESM.xlsx-DEP_CTRLvsAVA__2-fold_289-DEP_CTRLvsAVA__2-fold_289
Caption: the presence or absence of OA. Mass spectrometry (MS) analysis identified a total of 3**4**  Additional file 4: Table S3. MS/proteome data – differentially expressed proteins

Genes (90): ATM, ATP6V1H, B4GAT1, C11orf68, CCN1, CLPX, CLU, CYP51A1, DHX32, DNMT1, EEPD1, EHD2, EI24, EMC2, EPB41L5, EPHB4, EVA1B, EXOSC1, FADS1, FADS2, FAM241B, FAM3C, FAT1, FDFT1, FLNC, FTL, GCSH, GDF15, GGCT, GTF2I, H1-0, H1-10, H1-2, H1-5, HMGB2, HMGCS1, HMGN2, IGBP1, IL6ST, JAK1, KDM1A, LAMB1, LGALS8, LMAN2, LSM6, MGMT, MINPP1, MRPL13, MRPL20, MRPL45, MRPS26, NCOA5, NDUFB9, NDUFC2, NDUFS5, NFU1, NID1, NOA1, OCIAD2, OSGEP, PAIP1, PLCB3, POLD1, PPIF, PRSS23, PTGIS, RAB3D, RALA, RHBDD2, RPL37A, RRP15, RSU1, SCAMP4, SCD, SEC13, SERPINE1, SH3BP4, SLC12A2, SLC2A1, SMARCC1, SPINT2, SQLE, STAMBP, SUN2, TRAM1, UBE4B, UXS1, VKORC1L1, VWA1, YME1L1
Column: 12935_2023_3138_MOESM4_ESM.xlsx-DEP_CTRLvsAVA__3-fold_92-DEP_CTRLvsAVA__3-fold_92
Caption: the presence or absence of OA. Mass spectrometry (MS) analysis identified a total of 3**4**  Additional file 4: Table S3. MS/proteome data – differentially expressed proteins

Genes (28): B4GAT1, CCN1, CLU, CYP51A1, EXOSC1, FADS1, FADS2, FDFT1, GDF15, GGCT, HMGB2, IGBP1, LGALS8, MINPP1, NDUFB9, NDUFC2, NFU1, NID1, PLCB3, PRSS23, RHBDD2, RPL37A, RSU1, SCD, SEC13, SH3BP4, VKORC1L1, VWA1
Column: 12935_2023_3138_MOESM4_ESM.xlsx-DEP_CTRLvsAVA__5-fold_28-DEP_CTRLvsAVA__5-fold_28
Caption: the presence or absence of OA. Mass spectrometry (MS) analysis identified a total of 3**4**  Additional file 4: Table S3. MS/proteome data – differentially expressed proteins

Genes (116): ABCG2, ACAA1, ACLY, AK3, AKAP12, AKAP8, ANP32B, ANXA7, AP3B1, AP3M1, ARHGAP17, ATP2A2, ATP5PO, ATP6V1H, CHMP1A, CHP1, CNIH4, CRABP2, CS, CTNNA1, CTSD, CWC27, DBN1, DDX17, DNPEP, EEF1G, EIF2B3, EIF2S1, EIF3I, EPHA2, ERP29, ESD, EXOC6, EXOSC1, FAM120A, FAR1, FDFT1, GALE, GCSH, H1-10, HEBP2, HK1, HLA-A, HMOX1, HSPA5, IARS1, IL18, INTS2, IRF2BPL, ISCU, ISYNA1, LAMTOR1, LAS1L, LGALS8, LMNA, LMNB2, LONP1, METAP1, MGAT2, MMAB, MRPL3, NCKAP1, NFKB2, NFU1, NME2, NOP2, NPC2, NSF, NSUN2, NUDCD2, NUP153, OSBP, PABPN1, PCBP2, PCK2, PGP, PHGDH, PLXNB2, PMS2, PMVK, PPAT, PRPF4, PSAT1, PSMA4, PTK7, PTPN23, PURB, RAB11FIP5, RAB32, RAP2B, RHOB, RPL18, RPL23A, RPS15A, RPS28, SAR1B, SCD, SCP2, SCYL1, SKIC3, SLC25A6, SORD, SSBP1, STEAP3, STUB1, SVIL, TFB2M, TFRC, TMED2, TMPO, TTYH3, TUBB4B, UBA5, UNC45A, VKORC1L1, YIF1A
Column: 12935_2023_3138_MOESM4_ESM.xlsx-DEP_CTRLvsOA_all_119-DEP_CTRLvsOA_all_119
Caption: the presence or absence of OA. Mass spectrometry (MS) analysis identified a total of 3**4**  Additional file 4: Table S3. MS/proteome data – differentially expressed proteins

Paper: PMC10657020
